Gene lists read by software from the paper's tables and supplementary files (Rummagene). Names were converted to human gene symbols, whatever the organism studied; row order is not kept.

Genes (10): ASCL2 CCNA1 EDNRB MIF PIGR PIK3CA PTGS2 PTPN12 STING1 UBE2C
Column: main.nxml--Biomarker
Caption: and more large-scale clinical trials need to be carried out to accumulate enough data (**Table 2**)  Characteristics of prognostic biomarkers for esophageal cancerCCNA1pRBUBCH10PIK3CACD151/TSPAN24NumbTwist1ETBRSTINGMIFPIGRASCL2d-mannoseCOX-2PTPN12

Paper: PMC10758821
